Paper: PMC7216788
Source: Rummagene, which extracts columns of genes from supplementary tables. Genes are given as human symbols even where the study used another organism, and not in the table's order.

Column: v1.xml-Table_3-Gene
Genes (29): ARHGEF10, ATF4, CALB1, CCL2, CD14, CD44, CLN8, CSF1, DOT1L, EFNA1, HSPB1, INSR, JAM3, KLK6, LMNA, MOG, MSN, MYORG, MYRF, OSMR, P2RX7, PFN1, PSMB9, SERPINB6, SLC11A1, SLC1A2, SPI1, STAT3, TGFB1

Column: v1.xml-Table_4-Gene_ID
Genes (28): ABAT, ATF4, BACE1, BAX, BCL2L1, BECN1, CACNB2, CALB1, CAMK2B, CD14, GFAP, GRIA2, JUN, MAG, MOG, NFE2L2, NGFR, PPP3CA, PRKCA, PRKCB, SLC1A2, SOD2, SORL1, STAT3, TF, TGFB1, TGFBR2, THY1

Column: v1.xml-Table_5-Symbol
Genes (53): AKT3, AP1S1, BACE1, BECN1, C9orf72, CALM1, CAMK2B, CCL2, CD9, CDS1, CERS2, CHRNB2, CSF1, DNM2, EGFR, FA2H, GBA1, GNAI2, GNG2, GNPTAB, GNPTG, GPR37, GRIA2, GSN, HIF1A, HMGB1, IL13RA1, JAM3, JUN, LCLAT1, MAP2K2, MECP2, NFE2L2, NOVA1, PDPK1, PLCL2, PMP22, PPP2R5C, PPP3CA, RASGRP1, SEC23A, SERPINB6, SLC12A5, SLC1A2, SLC8A1, SOD2, SOX9, STAT3, STX2, THY1, TNC, TNFRSF1A, UGT8
